Paper: PMC12494647 (part 4 of 8)
Source: Rummagene, which extracts columns of genes from supplementary tables. Genes are given as human symbols even where the study used another organism, and not in the table's order.

Column: 10519_2025_10233_MOESM1_ESM.xlsx-S10_preeclampsia-Unnamed_1
Genes (1713): A2ML1 PTPN9 TGM2 SERPINA12 LACRT CARHSP1 NDE1 CSF2RB ADAMTSL2 CFHR5 C1S PDCD1LG2 NMT1 SCGN CLEC4C AFM NOG ST6GALNAC6 PLCG2 FBLN1 CST3 STAT6 FUT8 KIRREL2 XRCC4 AHSG IMPA1 B3GALT6 GFER PNLIPRP1 RGS18 SOSTDC1 NCF1 SEMA6A MLN GSN NTRK2 NID1 UNC5B GFRA1 PRDX6 ACAP2 DTX3L NMB HS6ST3 HGFAC ITIH1 GMFG NTN1 LRP10 MPPED2 SCUBE3 SPINT3 HS6ST1 NSFL1C CST4 FKBP7 ELANE VWC2 SPINK5 HBQ1 ITPKA H6PD CILP2 LARGE1 PGLS CPM RPE NPTX1 LRRC4C APMAP NOTUM CEL NRP1 TIMP2 HDHD2 LAP3 MMP8 PRPSAP2 SEMA4C GLUL CST5 CCL22 C4BPA NRXN3 SELL RAB21 SCARF2 C1orf56 GGPS1 ROBO1 SPINK7 PCSK9 KLK11 ECI2 IGSF8 MTMR6 CD200 FTL NT5C RSPO4 THSD1 SFRP4 GKN2 NAGLU PC CCL21 FUT3 SH3BP2 DDC ADAMTS13 CD109 TNFRSF6B CHST12 GP1BA SPON2 TG LGALS2 ICOSLG CDHR5 LGALS3 CTSO TREML2 IL22RA2 SEMA3G SELENOW PSG4 AARS1 SECTM1 LDHC GDF15 MGAT2 TNFSF14 OBP2B WFIKKN2 PBRM1 SEMA3E NAE1 ISOC1 FABP4 FTCD TWSG1 C1QL1 CPOX A1BG ADK SLITRK5 LAYN VIM CTRB2 ASAH2 IL33R CAT AP1G2 POFUT3 LDLRAP1 GSTO1 GSS SNUPN GLO1 CHKB ASRGL1 SIGLEC9 TNFSF8 EPHB6 GAS6 TGM3 ISCU THG1L DNAJA4 KNG1 SMPD1 PAICS ZYX HBEGF UROD PI3 PF4V1 IRF3 ANXA4 GLYAT HSPH1 ARRB1 IL2RA CCL18 ECHS1 PELO NSF CCL3 APCS PLCG1 TF MYOC HNRNPAB IL12RB1 SIGLEC12 EFS ERN1 LIFR PCNP CRABP2 INSR UBE2N AKR1D1 DNAJC17 TSG101 CHST15 IL17RD ATXN3 CAMP SCIN IL12B CXCL5 CROT UGT1A1 VTN HOMER2 MSMP CRELD1 PLA2G7 APEX1 HTN3 CXCL12 PSMB1 CRYBB1 STX7 HPSE NEGR1 ARHGAP45 PTPRU NUDT5 PRTN3 GZMM IGFBP1 PROC ENG PGM2 HTRA1 PLXNA4 TMEM132D OLFM2 LCN1 SFRP1 DTD1 FCER2 RBM17 IHH LRRC32 ART4 NCR1 PDE5A PRSS27 ANGPTL3 WFDC5 APOA1 IGLON5 MRC2 PDCD6 IL6ST GFRAL ARB2A OGN ACP5 KLB CD36 PPP1R14A FGF2 CLSTN2 TMEFF1 PLXND1 TIMD4 ACP6 COLEC10 FKBP1B FGFBP3 IL18R1 TAC1 EFNA5 OLFM1 BPNT1 AGRP PDXK PACSIN3 SCO2 CD209 TAPBPL TALDO1 TMEM132A B3GAT3 ANGPTL1 SEC22A CRLF1 CYRIB CPXM1 FCRL3 KCNAB2 PLOD2 CBLN4 SPINT2 MANF IGLL1 CPQ RPN1 APOB MYORG DOC2B SDCBP2 IGFALS SERPINE1 CTSF CLIC5 ALDH2 PDGFRL NBL1 TLL1 CPZ TGM4 PSME2 IL10RB CINP PSG3 KLK14 ADGRE2 TEK NPNT CRYGD KRT20 PUS1 SMOC1 MANEA SPHK1 ESD CRISPLD2 UNC45A SDSL EPHA1 CCM2 RFK HGD CCL3L1 LGMN SCARA5 FGL2 BPIFA2 FGF23 PPIL1 FAIM ARSB SPARCL1 CLMP PNKP CDH17 ALDOC APOF SRA1 TK2 CCN5 HEXB ST8SIA6 SVEP1 SPINK1 PKP2 RIDA C1QTNF5 BTD FH DEFB1 LRP8 REG1B SERPINB13 ABL2 HHIP GSTA1 AKR7A2 DKK1 TCEA2 FABP2 SCGB3A1 RAB31 TNR KLK3 LILRB2 SLITRK3 PEBP1 NME2 LILRB5 RAB1A PDLIM4 MFAP4 SUB1 FCGR2B PRDX1 ADH1C NELL1 SLIT2 XCL2 SNAP29 RAB2A MYOM2 PIP EREG TCN1 DKKL1 DBNL KREMEN1 CSGALNACT2 THBS2 SMPDL3A ALOX15B TMEM190 PECR RNASET2 CNPY3 VTA1 YEATS4 NMT2 HEXIM2 UBXN2B ITIH2 ADAM22 TINAGL1 NTF3 APOA4 DECR1 VSIR CTRB1 SUMO3 GSTZ1 CCL5 NT5C3A RAP1GDS1 NDRG3 PXDN SRI LGALSL MOB1A FLRT3 FUT5 BPIFB1 LGALS8 BOC IL15RA TNFRSF1A GCLM PLXNA1 DNAJB1 ITPA ST3GAL6 CD163 PDK1 IFNGR2 TNFRSF19 CPB2 FCN2 CST6 FETUB HTATIP2 SERPINB4 DLL1 UGT1A6 KLC1 CCL19 CHI3L2 DUT AMBP NOTCH3 FAM3B HEBP1 CST7 AKR1C3 NADK SERPINA10 CD5L SV2A APLP2 LRRTM4 IRAK4 COLEC11 PCDH9 PRSS2 TARS1 TP53I3 LSAMP IGFBP6 PDE4A ACADSB LPO PF4 GMPR PLEKHA7 AMIGO2 GNPDA1 LDHA MFAP2 GDF7 STIM1 MVD SHBG OPCML RTN4R POSTN MANSC4 TLR3 TRIO MDGA2 ANGPT2 PTN IFNLR1 CD46 CFHR4 ENTPD5 EPB41 LYPD3 PKDCC ARF4 RPIA KRT5 CCL27 FCRLB TSTD1 ARHGAP25 CA12 NPL B3GNT2 RRM2B IGFBP3 SLAMF7 SIGLEC5 ESS2 REG1A SORCS1 IDO1 QDPR FSTL1 NT5M SLPI GNLY UROS ENPP2 CMPK1 GNPTG RHOC TIMP3 OLFML3 LRRTM2 GSTP1 PRXL2A PRSS57 F13B C6 RGMB SEMA3C FASN SIRPB1 IGDCC4 DAPK2 SPON1 ACP1 CHIT1 ENTPD6 IGFBP5 CHCHD10 TEC INSL5 EFEMP1 PLOD3 CNTN1 ABHD10 UNC5D PARVA ABLIM3 CDNF OXSM SERPINA4 CCDC80 PRSS8 EDIL3 LAMC2 HMGCS2 LILRB1 SNX8 GLB1 UGDH APOA5 USP15 TXNL4B UBE2C LOXL3 PLA2G2A PGLYRP3 THBS3 TAGLN ALDH6A1 TFF2 CARD9 AS3MT OAS1 CDH5 TFPI2 NPW FAM20B FMOD FBP2 DNAJB4 DBI RTP4 CERT1 ADAMTS5 SARS2 IL1R1 IL1RAP ARSA GCA IGFBP7 ZG16B TXNDC15 GNPNAT1 GSTT1 SERPINA3 INHBC GUSB APP HS3ST3B1 CNTN4 PDHX TREM1 ANXA11 KRT1 COLEC12 AMY2A INPP5B HSD17B14 VAV1 ERLEC1 MDH1 BTNL8 TPI1 IDH1 YWHAE GPC1 MINPP1 ENGASE PRMT3 PROK2 CCL17 DEF6 NUDT9 NRCAM C7 CXCL1 LYVE1 TLR1 SIRPG PDGFRB NFKB1 MYBPC1 COMP CA10 YWHAB VNN2 SAA4 BIN1 CTSD IL1RN DPP7 MMP12 PTEN LINGO1 MCL1 SNPH PSMB4 IDI2 CBLN1 PENK CCL4L1 PYY EPHB1 COL6A1 TPST1 PDGFRA LRRC4B HINT1 ARSK CALCB RALB ASL NTRK3 PLA2R1 KIAA1549L SIAE KIR2DL3 LRP4 IL2RB PCOLCE ERAP1 ARFIP1 IVD STX1A TMEM132B FYN LCN2 IL16 PFKM GCKR RIPK2 MSR1 CBL VWA2 TTL GMPR2 NTM NRP2 ACADVL DARS1 COMT C1QC USP8 HSP90B1 ADGRF5 RTN4IP1 VOPP1 BCAN HRG LEPR VAT1 SPATA20 MANSC1 S100A16 LANCL1 FAM151A HAPLN4 BPNT2 NFASC CASP3 SIRT3 KDR PRG3 TGFBR3 FLT4 NUDT2 C1R ST13 CD8A IGF1R CDCP1 COL9A1 COL1A1 S100A12 CLEC3B HYAL1 ENO2 AP2A2 TPP1 MATN2 NLGN2 GALNT13 GPC6 RARRES1 SEPSECS SNX1 POLM FABP1 IL20RA PDLIM1 CD160 CD4 ERAP2 IL17B CSRP1 ARPC1B VPS26A GSR FCN3 TMEM9 ICAM1 CHST4 PSME1 MRC1 CACYBP CA6 THBS4 CPN2 PNP CD48 ELMO1 GMDS GDI2 ALDH1A1 FAM3D KIAA2013 ANTXR2 CRYZ ASPN CHI3L1 QPCTL MMP9 EGFR NPTXR UBASH3B CCN4 ENPP7 TES MAPK12 IRF2 ITIH4 PIGR KLK12 BPI LY9 CNTN5 SERPINE2 PMEL NCAM2 KL WARS1 HADH REG4 BCAT2 MTHFSD CXCL11 HMBS GIP ATF6 CLEC1B MLYCD DSCAM SEMA4D S100A7 CHAD CCL15 CRADD HSD17B7 PLXDC2 GLCE NAP1L4 ITGA2 SH3GLB2 ATOX1 DEFB4A NCAM1 ROBO2 ACAT2 BLVRB STAMBPL1 IL9 MANBA PDCD6IP HAVCR2 TCL1A GGH ACY1 GPC5 CALCOCO2 EPHB2 HSPB1 CHGA ROR1 FAM171B ROR2 SF3B4 CKMT1A NMRK1 AMY2B ECI1 GSTM3 PSAP LILRA6 RRBP1 SPOCK2 CTSE PLXNC1 SPARC RET PRCP CFL2 RAD23B SPINT1 THBS1 XXYLT1 PLAT CD72 DSC2 APRT GNMT OLA1 NECTIN2 SERPINB8 MAPK3 C1QTNF9 ADGRG1 TXNDC12 SLITRK1 LECT2 IL6R RNASE4 NAGPA MMP19 NAAA S100A6 MFGE8 VWF DHX58 ADH4 IGF2R PTK7 NAGK MAPK9 B4GALT2 CD68 S100A2 HBZ EPHA5 KLK7 TNFRSF11B CYTL1 NEO1 KYAT3 IL22 CD33 MMP1 CPNE1 CCL8 NQO1 BCAM H1-10 ACSF2 GSTM4 PPIC GORAB SH3BGRL2 CPLX2 HK2 STAT3 CHST9 CD86 GP6 EPHB4 GZMK ISLR2 SNCA FIS1 IL1R2 PSG9 MPST JAG1 CSF1R SERPINF1 SOST DCTD SERPINB5 DTD2 SFTPD AZGP1 IRAG1 PRDX3 CNP DPEP1 PZP BPGM GRPEL1 LTF EIF2B1 CCNH CNN1 B4GALT6 CST1 MAPK8 DNAJB14 GPX7 PGLYRP1 DNAJC27 MAPRE1 RNASE1 MUSK POGLUT3 ST3GAL1 GALNT3 EGFLAM FOLH1 METAP1 GLIPR1 HGF ASIP LRPAP1 MTRF1L APOH TNFRSF17 LILRA4 LYPLAL1 OAF SWAP70 ICAM5 MGAT4C PMM1 RARRES2 GRAMD1C HSPA13 EDAR NOTCH1 OLFM3 PLAAT2 MAP3K3 MCEE RNASE6 SPP1 FAHD1 ESAM PGLYRP2 LYN CD7 CXCL6 BRSK2 INHBA TFF1 LRP11 REXO2 CTSV SPINK4 GLIPR2 CREB3L4 MGP GABARAPL2 TESC LUM AOC1 QPCT CFHR2 BCL10 FOXO3 CETN3 CHMP2B FSTL4 SAR1A PSAT1 PPCS PLA2G12B RAD51D CPB1 ETFA AGT F10 LRIG1 DPEP2 LMAN2 S100A9 SLAMF6 ACAA1 FGFR1 EGF TIE1 LGR4 ECH1 FCMR MATN4 SMAD1 DPY30 KIT LCT AMY1A NID2 LILRB3 SRGN GREM1 RAB22A SH3BGRL3 BDH2 UPP1 FER TNFSF13B ARG1 CBR3 GRHPR IDUA UNC5C TREML1 MGAT1 LILRA5 CLPS TMEM132C GPT TNFAIP3 SEMA5A DARS2 ULK3 GALNT16 CR2 RNPEP PCDH10 ANXA1 WIF1 FAS TCN2 RBP5 ACBD6 CLINT1 NFU1 G3BP1 MAP1LC3A PTPRS BDNF CNDP1 GREM2 FGFBP1 HAVCR1 MTPAP APOBEC3G FAM234B FRZB DUSP28 IL7R APCDD1 SELE TIRAP PIANP OMD TPST2 MAD1L1 CCL28 EMILIN3 NT5DC3 CSK NDST1 TYRO3 COL3A1 DAPP1 NTNG1 ANG GNRH2 REG3A INHBB RGMA CADM1 PDE3A CMBL FCGR3A CTSZ MMP13 MX1 PTGR1 CYB5R2 CD200R1 RSPO1 PRKCA PPID NAPG RFESD ADAMTSL1 MAP2K1 ARG2 VIT COLGALT1 SELP SERPINA11 MMAB DDT ACE MAPK13 ITIH5 COL2A1 TWF1 SHH SRL PYGL ANXA5 ASF1A CHL1 MIF NUDT12 DPT TPSAB1 PTGFRN CA3 CNTNAP2 WWOX PTHLH KYNU SEMA6B RETN CEMIP2 TNFRSF21 FKBP2 TNFAIP6 LILRA3 ERBB3 FSTL3 WFIKKN1 ENPP5 F7 RBP4 BMP7 SFTPB PSG5 ENO3 NME4 TNFAIP8 MMP7 RNASE3 SBDS ADSS1 CD58 SULT1C2 NT5E CTSH TMEM106B GAA SIRPA CBR1 ACAT1 LEFTY2 PCSK2 CLEC11A GATM CCL23 CFI IL5RA RBP7 PCYOX1 MUC16 CTSB MDK NTN4 MPO A4GALT B4GALT7 MET SULT2A1 PCBD2 MFNG HDHD3 C8G FGR C3 SOD3 EVL DSG2 PRKCSH MCF2L HAPLN1 GZMB SPART LGR5 GHR ALDH3A1 LYZ SEPTIN11 NAXE GAPDH ATRN FJX1 GC MSMB PSMD9 TXNDC5 EFNA3 KPNA6 FCGR2A CNTN2 REG3G CD14 SDF2 POR IGSF3 ECM1 CRAT SAT2 POFUT1 MAPKAPK2 CHRDL2 DECR2 APOC1 PPIE MST1 DLK2 FBP1 SYT11 TIGIT IL18RAP BMPER ACADM PCSK7 LCP1 FCRL6 GLRX COL18A1 BOLA1 DEFB104A IL17RA LILRA2 A2M TRDMT1 EGLN1 CA11 ADI1 OMG ACYP2 PAM FCN1 F2 CTSS IFNGR1 DNPH1 ACVRL1 ANXA2 SEZ6L FAP CRIPTO MRE11 COCH EHBP1 SERPING1 DMKN LGALS4 ANGPT1 PPA2 GZMA MGAT4B MESD DTYMK LEAP2 PLG VEGFC FHIT FCGR3B CYB5D2 NPTX2 CXCL16 STC1 SIGLEC1 LRIG3 SLITRK6 STX8 CTF1 PARK7 AGRN CEACAM8 GOLM1 SAA2 ESM1 OLR1 IBSP ITLN1 TAGLN2 REN SERPINA5 NISCH CD274 BOLA3 GAS1 HEXIM1 MMP10 MATN3 PGM1 PLXNB2 C5 PCOLCE2 S100A4 DCTPP1 CASS4 FCRL1 ADH6 FBLN5 CX3CL1 CREG1 ARL3 AP4M1 F5 GPNMB PHPT1 ACOT13 LBP PLAUR UAP1 GSTM1 LHB CNRIP1 CLEC12A PRSS1 METTL24 GLRX3 MIA POGLUT1 PAK4 CFH IFNL3 EIF1AD SIGLEC14 PLAU KLRB1 PTPRJ AKR1A1 TFF3 ATP1B2 TIMP4 MYO6 OXT PGP LRRC15 C9 HSPG2 AKR7A3 SERPINH1 CCL11 CALB2 LAG3 FAM177A1 WFDC2 CNTFR GUCA2B LRP12 TNC TAX1BP3 TNFRSF1B PRSS22 GLTPD2 PRKCB HPGDS GUK1 KLK13 ICAM4 AGFG1 ADH7 ISG15 FGFRL1 RPS6KA1 CST2 TPSB2 KLK8 IL27RA CLSTN1 BCHE CCL16 IFI16 PPA1 EPHA4 SERPINA1 BTC ASPH APOL1 BST1 PDGFD WBP2 AIF1L DLK1 SERPINB1 BPHL ALAD ENDOU POLI CD300C CXCL10 SORD COL6A2 APOE NMRAL1 PCSK1 RIGI FAM20A SERPINA9 WFDC1 PTGR3 COL10A1 RBP1 DLD CLN5 PPFIA1 CDKN1B MMP2 NANS SPHK2 SHMT1 PDIA5 CAMK2D DNAJB12 PDCD5 SIGLEC7 LY75 CPLX1 BID ADM2 NPPB NECTIN4 RSPO3 AK1 LIPN COL28A1 MAGI2 SELPLG B3GLCT ENPEP VASN KLK10 COL6A3 GPCPD1 FOLR2 RAB6B THYN1 RABEPK MAN1A2 PLEK ACBD7 CCDC134 FGFR3 NT5C3B EPHA2 ALKBH3 NT5C2 FOLR3 RCN1 CD59 HMOX1 CA13 MAPRE2 PSG7 ART3 UST SCG3 CCL25 SERPINF2 PKLR ACOT8 RAB2B DYNLL2 GM2A PARP1 GRN DNAJC30 C1QTNF3 PMVK CPA4 NIT2 ADIPOQ PPT1 CCDC126 ENTPD1 C1orf198 LMAN2L TLE5 MTHFD2 IFNAR1 SIGLEC6 ALPG FGG QSOX2 LGALS3BP NCAN UBLCP1 PPP1R1A CA1 PDGFC MBL2 SCARF1 NQO2 GBP1 C1RL FAH B4GALT1 HMG20A IGFLR1 PLD3 TNFSF15 CFD ADAM23 SCUBE1 DOK2 GXYLT1 LDHB RNASE2 ADH5 RECQL SPOCK3 ARL4D CELA2A CCS SULT1A3 CD300A ENPP6 HIBCH RELT PSAPL1 PLEKHA1 EFNB2 SPINK6 VEGFA MMP16 CRTAM PMM2 CLEC4G IL36R LIMA1 CRHBP POMGNT2 MXRA7 PIK3CG CRISP2 CRTAC1 GCDH PXYLP1 PATE4 CCL14 TGFBI IL11RA UXS1 CR1 SERPIND1 ITIH3 TFRC P4HB SAA1 MASP1 HAGH AKR1B1 DNAJB11 NNMT CYB5A GRAP2 PLTP KLKB1 SEMA4A EBI3 HP MTHFD1 FGL1 CAPN2 CD55 NUCB1 RMDN1 HABP4 SMOC2 XPNPEP1 FCRL4 ANKRD27 TREM2 TMEM106A NLGN1 TBCE NHEJ1 GRAP HPCAL1 GBP2 S100A14 JUND FN1 DCLK1 MAP2K3 DDOST EPHA10 STARD5 PEAR1 GFRA2 UCMA VWA1 MAN1C1 FOXJ2 HDGF NPPA B3GNT8 MTHFS GLRX2 AGAP2 MARK3 FLII FAM162A CXCL9 SMAP1 CFHR1 CRP CRNN IDI1 TNFSF12 TRIM3 PPP2R5A CCL7 PREP SPINK2 MTFR1 PIP4K2A MDGA1 IFIT3 FLRT2 MAN2B2 ERO1B PRSS3 F11 NUDCD3 PCBD1 CAPG MAX ARHGEF25 ZFAND1 GP5 LGALS9 CA8 SYK CHST11 AKR1C4 DCXR CDON HSF1 OSMR COL15A1 RRM1 NETO1 ADA2 BMP1 ALCAM PRPSAP1 DKK3 RRAS2 ADH1A ACAN APOL3 PROS1 DNER

Column: 10519_2025_10233_MOESM1_ESM.xlsx-S11_sporadic_miscarriage-Unnamed_1
Genes (1707): PIP DARS2 GPC6 HMGCS2 EIF1AD VWA1 IL36R FCRL4 KDR SERPINH1 MTHFSD WIF1 UROS CST6 SUMO3 SPINK6 DPP7 CTRB1 FGFRL1 CD160 ESS2 TNFAIP6 MFNG LRRC4C HEXIM2 PPT1 TREML2 MAPRE2 LRRTM2 GZMA ANXA11 COL9A1 CYTL1 SPINT1 MX1 GDF7 IL1R2 ROR1 DNAJB4 FKBP7 ENGASE SEPSECS PDE3A POLI RIDA FBP2 CXCL6 NT5C2 FMOD MTMR6 HHIP SEPTIN11 REN GFER FCER2 ETFA FABP1 EPHB1 HAPLN1 EGF ACOT13 LGALS2 CRELD1 TG GLIPR2 PSME1 RFESD PCBD1 AHSG FGF23 GCKR TBCE BMPER ADAMTSL1 IGFBP5 FAP ALDH3A1 MMP9 ECI1 MATN2 RSPO1 A2ML1 CCDC134 ENO2 EVL ERAP1 FASN LILRA2 DEF6 CST7 PRSS27 CBLN4 NAPG BRSK2 CPA4 MPST STC1 UCMA SERPINB8 ANXA4 RRAS2 MBL2 VWA2 CSRP1 EIF2B1 CCL8 DAPK2 FCGR2B FAM234B PROC FGL2 LILRA6 RNASE2 NECTIN2 TNFAIP8 CLSTN2 TMEM132B CRLF1 TNFSF12 LILRA3 REG1A GSTT1 KNG1 METTL24 LRP12 PAK4 AGT PLAT NELL1 STAMBPL1 OXSM TMEFF1 APOB LMAN2L ASRGL1 REXO2 CMBL ABLIM3 APOA5 CXCL16 GAS6 SCO2 ASPH PPP1R1A RBP7 NT5C3B SHBG GAA MFAP4 AKR7A2 MATN3 SMOC2 LAYN STX7 SUB1 PRSS57 PHPT1 MST1 PTK7 STIM1 PIK3CG HDHD3 LIFR HSD17B7 STX1A TPSB2 QPCT PPP2R5A SPINK1 MESD HOMER2 IFNLR1 CXCL1 MAPK9 FSTL4 CST3 TSTD1 DLK2 GDI2 ENTPD5 IHH RTN4IP1 NQO2 SEC22A RECQL CLEC11A PPP1R14A MUC16 CCL3 KLK10 MYBPC1 CD55 HSP90B1 LOXL3 GAS1 APCDD1 DEFB104A NSF IL1R1 ERLEC1 TPI1 GOLM1 GUCA2B CNP RETN PPCS ENPP5 APOA4 NID2 P4HB ATF6 LRRTM4 ACY1 CFHR4 HSPA13 PLAUR ENG LRP4 CRISPLD2 DTX3L EPHA2 BPI ST6GALNAC6 CD86 VAT1 TLE5 PRPSAP1 PRMT3 TAX1BP3 ERN1 DPT ESAM LILRB1 MXRA7 SEMA6A SCUBE3 EFNA3 YWHAE SERPINE2 ANTXR2 PRKCB IL6R COL2A1 NPPA NAXE PLEK C1orf198 CLSTN1 SIRPB1 VEGFA RAB1A TXNDC12 CD46 NAP1L4 CREB3L4 DCXR AKR7A3 AKR1D1 SPON1 SNAP29 MDH1 SPINT3 UAP1 MGAT1 HTN3 MMP16 IRAK4 APCS NUDT12 GC MAP2K1 ALAD CD72 PDGFC SAT2 RGMA KLRB1 GLRX IL12RB1 CD300A NID1 CD200R1 NME2 DNAJC27 CFH TPST1 PBRM1 CSGALNACT2 GRHPR CTSZ IVD UBE2C GNMT IRF2 TCN1 NCAN ADAMTS13 EPHA4 PSG9 ADM2 HTRA1 PPFIA1 BPNT1 GSTZ1 FKBP1B MUSK ISLR2 POSTN C7 TAC1 CBL MCEE CALCOCO2 NEO1 CCL16 IGLL1 SNX8 BIN1 BCAN SH3BP2 B4GALT2 CTSF LPO MSMP HK2 NAGLU SAA4 GSS NRXN3 DNAJB12 PCSK7 RNASE3 PARP1 SPART EHBP1 IL9 PDIA5 FAM3B KLB SLITRK3 LCN2 ZYX GSTA1 REG1B HS3ST3B1 MMP10 ENO3 ENTPD1 CDHR5 OGN SERPINA9 PRTN3 GREM1 PGM2 FAIM LRIG3 INHBC NCR1 LRRC15 SH3GLB2 ARSB CRTAC1 TFF1 SBDS UBE2N CST1 LSAMP LY9 FJX1 GRAP CASS4 CXCL12 CD4 SERPINF2 LAMC2 TTL ARFIP1 DEFB1 AP1G2 EGLN1 LYN ALOX15B SCUBE1 CRTAM AKR1A1 LDHB LGALS3BP NLGN2 DOC2B CLINT1 C1QTNF3 LGMN ROBO2 LAG3 TIMP2 CREG1 RGS18 LRRC4B SHH CLN5 NTNG1 THSD1 KIAA2013 EPHB4 JUND SYK C1RL FABP4 NOTUM CYB5R2 APEX1 ARB2A SMPD1 PMVK SPHK2 GFRA2 LIPN STARD5 CNRIP1 CTSB NADK C9 CELA2A B3GLCT PRDX6 KLK8 EFEMP1 LCN1 NPPB NRP1 LTF CHGA CNTN1 FGR NUCB1 POLM EFS MDK FAM171B PSG3 USP15 PNP PLA2G7 CD68 UPP1 PCOLCE TNFSF13B SEMA4A PLEKHA7 HIBCH RBM17 LYPLAL1 ACAA1 IRAG1 CHAD C6 CLEC3B HSPH1 ASL NUDT9 FCRL6 CD33 MFGE8 RTP4 S100A14 SMOC1 SERPINA5 CXCL11 STAT6 GHR RELT NETO1 POGLUT1 ADIPOQ OSMR CR2 CRYGD SPOCK3 COL3A1 DAPP1 RBP5 KLK7 DLL1 SERPINA4 MIF CCDC126 NANS IDI2 SELL GMPR FOLR2 VIM TFF2 PLCG1 ENPP6 AGAP2 BPGM MAP2K3 TNFRSF1A PDHX ACADM TMEM132D DHX58 DTD1 TMEM106A CLEC12A TFRC NEGR1 RNPEP PTGR1 B3GNT2 SCGN PLXND1 SELPLG IL7R TWF1 VEGFC CILP2 PSMB1 ROBO1 UROD DPEP2 SAR1A SAA1 FLRT2 NT5E PTN LCT COLGALT1 AMBP CEMIP2 CCL7 ST3GAL6 SPHK1 PC PF4 CD48 CARD9 FCRL3 PLG DPY30 IGLON5 TNR IFIT3 UGT1A6 PDCD1LG2 SFRP4 RGMB UNC5D ADH1C ARG2 CCL11 CCL4L1 OPCML APRT MMP12 FAHD1 STX8 TESC TXNDC15 APLP2 HEBP1 CD109 LDLRAP1 C4BPA C1QC CDKN1B LGR5 IL2RA FBLN1 IGSF3 ABL2 CCN5 ACAT2 SHMT1 DSC2 PSAP TAPBPL OMD BCAT2 BCAM PCDH10 NTRK3 CRYBB1 EDIL3 CLIC5 FOLR3 CRABP2 NTM KYNU GABARAPL2 NCAM2 NPTXR DTD2 PTHLH CAT GLTPD2 LINGO1 ITIH3 SCGB3A1 CRADD TK2 PZP CNTNAP2 PCBD2 TF CTSE LRP10 MRC2 ICAM5 ADH1A DKK3 CA1 C1R COMP GATM CLPS SWAP70 BTD NOG ADI1 ANGPT1 HAPLN4 LARGE1 SARS2 CTSH DKK1 NPNT GSTM1 CFL2 DNAJA4 NME4 WFIKKN2 CCDC80 ADAM23 TNFRSF19 CDCP1 ANGPT2 PLOD2 NTN4 CPN2 CSF1R FGG KIT PGM1 LUM TRIM3 CPM ADH7 WBP2 TNFRSF21 SNX1 RAB31 SPP1 FYN ITIH1 MMAB DNER SERPING1 TCEA2 TMEM132C HMOX1 ASAH2 ESD NMRAL1 RRM1 CD163 DMKN UBLCP1 GALNT16 GLRX2 GSTP1 CCL22 SELE BDH2 PDGFD PCYOX1 PELO CRNN RNASE4 NQO1 FRZB SLAMF7 APOA1 CFD SLIT2 GSR COLEC12 IL5RA SERPINA3 IL17RA CHST15 CCN4 GRAMD1C STAT3 PFKM TPST2 PPID CST4 ALDH1A1 MAX JAG1 FAM3D FGFR1 PGLYRP3 IL1RAP HSF1 RAB6B BOLA1 TIMP4 CA11 DUT PLD3 PYY MAN1C1 NNMT IDUA NT5C MLN BPIFB1 CA12 LILRB2 APOC1 COL10A1 CAMK2D PARK7 OLA1 ACAN TXNDC5 LEFTY2 NLGN1 SELENOW MAPK8 VPS26A LYZ CFHR5 SULT2A1 THG1L AKR1C3 CD8A MAN1A2 SH3BGRL2 KL GPC5 BLVRB SULT1C2 CST5 DNAJB1 ENPEP NAAA FAS EREG NBL1 CHKB WWOX CADM1 PECR SMAP1 DCTPP1 SIGLEC12 CD58 CAPN2 TREML1 NRCAM ARPC1B CDNF FIS1 APOL3 PTGR3 MYORG UNC5C MTRF1L WFDC5 ANKRD27 MLYCD UBXN2B HGF LILRB5 PPIE FUT3 VAV1 PLTP FCRL1 MMP7 WFIKKN1 SIAE MGAT4B PCSK1 CPZ BDNF CHST9 AMY1A PXDN ARG1 FABP2 GBP2 F2 PCSK2 PREP MTPAP PSMD9 MAPRE1 PRSS3 ASF1A SORD HMBS LANCL1 FER SCARF1 MPPED2 SPOCK2 MRE11 AOC1 ICAM4 CCL15 PRG3 PUS1 FCN1 TGM3 ZG16B CSF2RB NT5C3A ENDOU HBEGF VIT COL6A2 GBP1 MAPK3 MTHFS APOF AGFG1 HPCAL1 C5 ALDOC CCL5 FGFBP1 PNKP ADAMTSL2 BPNT2 ECI2 LGR4 CEACAM8 AGRP CKMT1A HMG20A ISOC1 EMILIN3 LGALS3 UNC45A ANXA5 GLCE SERPINF1 CTSS ITPKA CNN1 SIGLEC1 GSTO1 CYB5D2 NFU1 CD14 SERPIND1 MTHFD1 COL18A1 DBNL ALPG IDI1 HPGDS GPNMB TGM4 CMPK1 ARL4D TMEM106B DARS1 ATP1B2 CBLN1 INHBB CHST12 RIPK2 CCNH TWSG1 TYRO3 ARHGAP25 TINAGL1 CFHR1 LDHA GSN SEMA6B NECTIN4 SEMA5A GNPDA1 CCL25 PCOLCE2 ENPP2 FTL HADH CEL PPIC ASPN ADAM22 PROK2 NUDT5 SIGLEC5 HABP4 PACSIN3 CXCL9 TNFRSF1B MARK3 IL17B HAGH KLK14 COL28A1 MAPK12 SNCA HEXIM1 TGM2 DSG2 LYVE1 ITGA2 SV2A HS6ST3 DSCAM SDSL NCF1 MDGA1 SMAD1 KRT5 ICAM1 GUK1 ECHS1 IDH1 CCL14 ULK3 TNFSF8 EPHA10 SEMA3C PRXL2A CAPG GORAB CA6 DDT TEC CCL17 C1QTNF5 PTGFRN LRIG1 PSAT1 CHST4 FCRLB TNFSF15 CLEC1B TIGIT MET GPC1 HAVCR2 SMPDL3A COCH PLXNA4 PMM1 CINP SDF2 SF3B4 AARS1 PLXNC1 PAICS SH3BGRL3 LY75 GLB1 CCL27 NDST1 LBP QPCTL MTFR1 CASP3 GP5 MAPK13 SCARF2 CCL3L1 CNDP1 DNAJB11 MCL1 CA13 CA3 MAD1L1 LILRA5 SPARCL1 IGFBP7 PSAPL1 ERO1B TAGLN C1orf56 SIRPG XRCC4 RNASET2 CNTFR CX3CL1 NAE1 FUT8 CRIPTO OAS1 ST8SIA6 CXCL10 RNASE1 HINT1 RMDN1 IFNGR1 PTPRU GP6 APOBEC3G MGAT4C NAGK ADSS1 OLR1 MDGA2 PMEL TP53I3 DLK1 SERPINA11 HGD RHOC AMY2B PTPN9 RABEPK NPTX1 CTSV MMP13 ACADVL HDGF SNPH CFHR2 SIRPA AP4M1 TXNL4B CARHSP1 PGP TNFSF14 COL1A1 C1QTNF9 CDON GCDH GPT SPINK5 FOXO3 CLMP MANSC1 YWHAB SPATA20 LYPD3 F11 MSR1 H1-10 FGFBP3 IGF1R HBQ1 CYRIB PI3 PEAR1 IGFALS UBE2F TFPI2 SLPI HTATIP2 MMP2 SORCS1 MINPP1 ALCAM AFM FGFR3 ARF4 APOL1 SOSTDC1 RCN1 MAP3K3 NMT1 ADH4 SIGLEC6 NTRK2 PIANP FOXJ2 ACP1 POMGNT2 NCAM1 SPINK2 LIMA1 PDCD6 CBR3 PLEKHA1 VTN CRHBP NDRG3 NFKB1 NMB SERPINE1 SPINT2 PTPRJ CXCL5 GSTM3 TEK NRP2 ACP5 BTNL8 TGFBR3 OLFML3 TREM1 CHMP2B POFUT1 F7 SOD3 ROR2 ATXN3 MCF2L PTEN PLXDC2 DUSP28 CSK UGDH MANEA CA10 FLII EPHB2 GZMM PLA2G2A FCGR2A HPSE FHIT FCGR3B KLK12 RRBP1 HS6ST1 AMIGO2 GNPTG APOE RTN4R CBR1 REG4 PXYLP1 GPX7 ACADSB PRSS1 GRPEL1 PSG5 ITIH4 NFASC INPP5B SECTM1 HAVCR1 TLR1 ARSA GLUL GALNT13 QSOX2 BOC PSG7 APP RPE CYB5A PDGFRB MMP19 MYOC ACP6 RSPO4 GSTM4 SPINK4 MANBA MPO PPIL1 GAPDH GRN RARRES2 PATE4 OLFM3 CRISP2 RSPO3 GZMK MMP1 CHIT1 XXYLT1 CHRDL2 TRDMT1 PKDCC SEMA3E PSG4 AGRN PNLIPRP1 COL6A1 SCIN S100A2 AIF1L LACRT GCLM IFI16 C8G C1S TNFRSF11B B4GALT6 BPIFA2 HGFAC MTHFD2 NPL FAM162A IL6ST LRP8 CHST11 S100A6 QDPR MAGI2 PCDH9 GMFG VWC2 THYN1 PLAAT2 TCN2 GLO1 RBP4 DCLK1 ENPP7 CCL28 POGLUT3 LEPR LMAN2 SOST CST2 LDHC ANXA1 THBS1 DCTD SFTPB PYGL MGAT2 AKR1B1 PCSK9 IFNL3 REG3A ACBD6 KCNAB2 FLT4 PMM2 PLCG2 PARVA IFNAR1 F5 SERPINA10 LAP3 SYT11 ANGPTL3 FKBP2 DDC ITLN1 B3GALT6 GLRX3 MIA SEZ6L IL20RA WARS1 PF4V1 FSTL1 GPCPD1 HRG ST13 MASP1 NAGPA HSPB1 CD7 MAN2B2 G3BP1 SIGLEC14 TMEM190 SLITRK6 AMY2A PDLIM4 DECR1 WFDC1 HDHD2 COLEC10 REG3G CHL1 PRDX3 ABHD10 METAP1 IL22RA2 CPLX2 ADA2 CFI AKR1C4 OAF PGLS B3GAT3 ADGRE2 ELANE NHEJ1 ALDH6A1 GGPS1 ARHGEF25 IL18RAP TES NIT2 SVEP1 DBI GXYLT1 HSD17B14 COMT PSMB4 RIGI PPA2 TSG101 CCL19 SRI CHI3L1 FCN2 GCA TIMD4 USP8 CPB1 PKLR FAM20B RAB21 CHCHD10 CETN3 F13B NUDCD3 PRSS2 UXS1 ARRB1 KLKB1 APMAP DNAJC17 MANF MOB1A TALDO1 DKKL1 IL33R EPHB6 CDH17 BTC CCS ITIH5 CD300C LHB RRM2B NT5M S100A4 ALKBH3 IGFLR1 FBLN5 SNUPN SPON2 CACNA2D3 CD36 SIRT3 CNTN5 IDO1 RPS6KA1 XPNPEP1 PRKCSH CD209 SERPINB5 SEMA3G SPARC KIR2DL3 VASN HEXB MATN4 ESM1 VTA1 COL6A3 FOLH1 A4GALT IL2RB IGFBP1 LGALSL ACE TMEM132A ERBB3 HSPG2 NDE1 S100A16 VOPP1 VSIR ENTPD6 KRT20 IL12B IGFBP3 MAPKAPK2 CCM2 PKP2 CLEC4C TNFRSF17 POR PDE4A HP TNFRSF6B ACVRL1 SRL CCL18 APOH AS3MT PRSS8 GDF15 BPHL CPOX PDCD5 FSTL3 CRYZ ART4 KIAA1549L PRKCA ALDH2 EPHA5 RARRES1 CHI3L2 CHGB KLK3 IGDCC4 NMRK1 UST ERAP2 ECM1 DNAJB14 GALNT3 GP1BA DNPH1 DDOST CNPY3 B4GALT7 ST3GAL1 MYO6 ARL3 IL16 MVD MYOM2 SLAMF6 ADH5 SPINK7 RFK FH PIGR CALB2 BMP7 RET NTN1 PLXNA1 PGLYRP2 TAGLN2 CRAT KLC1 BOLA3 IGF2R RAB2B VNN2 HNRNPAB PEBP1 FETUB FBP1 TGFBI POFUT3 BID TFF3 FTCD H6PD SERPINA1 TPP1 IL11RA IGFBP6 KYAT3 CD274 PDXK TREM2 PIP4K2A S100A7 XCL2 AZGP1 NTF3 SCG3 CPXM1 LGALS4 GLIPR1 ADK PAM THBS4 OXT LGALS8 ADH6 RALB PRSS22 PDGFRL BCL10 PLAU SIGLEC7 LRP11 PTPRS SERPINB1 C1QL1 MGP ACAP2 ELMO1 NPTX2 EPHA1 CD59 SFRP1 ICOSLG ACBD7 SRA1 ASIP RAD51D CTF1 SLITRK5 KREMEN1 A2M KRT1 SULT1A3 C3 SLITRK1 CACYBP YEATS4 AK1 INHBA GGH GNRH2 KLK13 TNFAIP3 ITIH2 LRPAP1 DLD MAP1LC3A GREM2 ANXA2 FCMR EFNB2 S100A12 MFAP2 SELP SERPINA12 RBP1 EBI3 S100A9 CRP COL15A1 GMDS EFNA5 TIRAP COLEC11 IL10RB SEMA4C EDAR NUDT2 LEAP2 DEFB4A HYAL1 IL17RD IL1RN FGL1 KPNA6 SAA2 ACSF2 CTRB2 AP2A2 CTSO DECR2 ARHGAP45 RPN1 UBASH3B NOTCH3 GFRA1 DTYMK GLYAT TLR3 CNTN2 IL27RA TMEM9 PROS1 FCN3 NOTCH1 FAH EPO TARS1 PENK CPLX1 IGSF8 RPIA FGF2 ARSK GFRAL LECT2 CROT SDCBP2 PDGFRA FLRT3 ATRN TLL1 CD200 FCGR3A PLOD3 TCL1A SCARA5 TIMP3 PLA2G12B TNC PLA2R1 PRPSAP2 GNPNAT1 MSMB IL18R1 WFDC2 MMP8 PPA1 OBP2B DPEP1 PSME2 HBZ TIE1 SFTPD VWF RAB2A SEMA4D DOK2 EGFLAM PGLYRP1 CCL21 IMPA1 NPW RAB22A KIRREL2 ISCU FN1 MRC1 ADGRG1 TRIO IBSP UNC5B ADGRF5 CDH5 GM2A GMPR2 GKN2 F10 IRF3 RNASE6 OLFM2 ART3 ADAMTS5 ITPA CCL23 PDE5A CPB2 ACYP2 PLXNB2 DYNLL2 GIP GUSB ANG SERPINB4 B4GALT1 FAM20A NMT2 LCP1 CALCB NISCH PDLIM1 CR1 ZFAND1 ECH1 OMG THBS3 LILRA4 IL15RA DNAJC30 PDK1 CAMP A1BG INSR NSFL1C B3GNT8 TPSAB1 CPNE1 ANGPTL1 CA8 CD5L FUT5 UGT1A1 PCNP SERPINB13 PRCP BST1 RAP1GDS1 ISG15 THBS2 RAD23B EGFR ATOX1 GRAP2 BMP1 GZMB OLFM1 CLEC4G LILRB3 MANSC4 CERT1 EPB41 GNLY SRGN CPQ LGALS9 BCHE LRRC32 IL22 CTSD PDCD6IP INSL5
